Paper: PMC11871237
Gene lists read by software from the paper's tables and supplementary files (Rummagene). Names were converted to human gene symbols, whatever the organism studied; row order is not kept.

Column: 41698_2025_844_MOESM2_ESM.xlsx-Table_S5_DEGs-Supplementary_Table_5_Differential_Gene_Analysis_Between_High-Risk_and_Low-Risk_Groups
Genes (1194): CYP26C1, GRIK3, DMRTA2, MEI1, MUC22, GSTA3, SELP, BRDT, SPRR2B, HTR3E, MGAT3, WFDC12, PLAC8, CALML6, BLK, MAGEB4, GFAP, MUC19, LHFPL1, COL6A6, MUC5AC, FRRS1L, GRIK4, NEU2, MAP3K19, SOX14, KEL, CGB8, TRPM1, IYD, PRR27, KLRB1, PARM1, UGT1A7, DNAAF6, FMR1NB, CFAP90, CRNN, SCG5, SCUBE2, TAF7L, SPANXN5, LCE3D, RAB3C, PAGE2B, SPOCK1, MOBP, CCR10, CYP2C18, ENDOU, LY6G6F-LY6G6D, NELL1, ETNPPL, OTOG, CRISP2, SULT2A1, PRR36, TFF1, UNC5D, TRPM5, PTX4, TRIM49, HP, FAM180B, ELFN2, CCDC60, APOBEC4, IGLL1, DSC1, CRYM, LGALS14, ALKAL2, TMEM179, PSG4, UPK1A, HLF, FGF20, CST4, MYH7B, ACSM2A, ACSBG1, SERPINA5, SV2B, TLR10, SLC22A11, SSTR2, DEFB1, SPANXB1, MUC21, LCE2B, GRIN2B, TAC3, KRT78, CYP2W1, SHANK2, TDRD12, CBLN4, TMEM178B, MYL7, SNTG1, CP, TTC16, GREM2, TGM3, ATP4A, TDRD1, GPR15, UCN3, FAM187B, CER1, LCE1C, DNAJC5G, GLYATL2, GZMM, DLK1, FCAMR, GJB1, CCL19, CGB5, TEX26, OSR1, CLIC3, OSM, CCDC33, APOA4, BCAN, ALKAL1, ZDHHC15, CLPSL2, CYP2A6, KLK14, TKTL1, CASR, DNAH8, DNAH12, MUC6, KISS1, NTF3, KRT9, DDX4, IL38, APOA1, HRNR, OLFM3, ASPRV1, LCE3E, C9orf152, SPACA4, ITLN1, CYP2B6, C1QTNF9, C1QTNF9B, C7, SLC34A3, PRSS38, CFAP221, MGAM, MRGPRX4, EDN3, TNXB, SOX21, CHGA, PHYHD1, ADAMTS18, IRS4, FGF4, FCRL5, KRT33B, GYS2, SMIM10L2A, PNMT, TTYH1, CSF2, STAB2, PNOC, ACSM2B, LPO, ORM1, XCR1, CLEC4C, KNG1, CLEC1A, CNDP1, CFAP100, RSPO1, CNR2, GSTA2, IGFALS, RSPH6A, AGXT, LRTM1, OTOP1, LYPD4, OR5C1, SYCP1, HNF1A, PSG5, PEG3, EFCC1, OLR1, NEUROD2, LSAMP, CYP2C19, B3GNT6, CNPY1, HMGCS2, VEGFC, GSTM2, PNMA5, CCBE1, FAM81B, SCGB3A2, PTH, SCGB2A2, NIBAN3, WFIKKN2, TGM7, ANKRD66, AICDA, COL9A1, LIX1, C1orf94, CLDN10, PAX2, FCRL1, SMR3A, PRH1, HTN3, HPN, PPEF2, ZDHHC11B, CRYBA4, CRIP3, TM4SF5, PPP1R1A, KIAA2012, FAM3B, TMC2, GPR26, SPINK7, FYB2, SIAH3, SHISA9, CRISP3, DCT, SYT10, ASTL, TMPRSS11B, UPK1B, LRRC4B, RNF224, CFAP65, SLC38A8, GPHA2, EPHX3, PIP, BTNL9, KCNB2, FGF5, NPFFR2, BEST2, PRR23C, ITGAD, SPANXC, GABRA1, FCRL4, TPH2, CYP2C9, EPHA5, KRT76, KRT13, IL36A, KRT28, ARG1, LIPF, ANO1, SLC18A1, TSPY9, OLIG2, SELENOV, SYT4, DUSP15, VSTM2A, TGIF2LX, BHLHA15, MGAM2, ZSCAN1, LCE3B, PCDH11X, CNMD, TRIM43, GFRA1, SCG3, FREM1, MARCHF11, OR2H2, GABRG3, SPAG6, ROS1, APOA5, NTS, ARHGEF26, CYP27A1, SLC5A8, CLEC2L, PNMA3, DCAF4L1, BPIFA2, VCX3A, PSORS1C2, TRIM48, MS4A8, LCE1F, CDH12, ANKRD35, CCKAR, GARIN1B, GAL3ST3, TNFRSF13C, SLC6A4, MRLN, CHRM2, SH2D6, TRAT1, SLC5A7, SLC38A11, DLGAP1, LELP1, CA10, PKDCC, BRINP2, LHFPL4, KRT40, ORM2, HS3ST6, FCRL3, LMAN1L, SPIC, AZU1, KRT27, RSPH14, MAJIN, KRT4, NPIPB6, SLC27A6, LHFPL7, MAL, STMND1, PIGR, G0S2, COMP, FLG, ALDH1A1, MUC7, LY6H, TMEM52B, CNTN2, ELN, BCAR3, TCL1A, UCP1, CST5, CYP27B1, PLAU, LCE2C, PAK3, PLP1, CYP2A13, CD22, LAMA3, HBQ1, GALR2, FGFBP2, SLC1A2, TBX4, HIF3A, LCE3C, LCE2D, SPANXN3, DMRTC2, SPRR3, APOC3, PDIA2, TBXT, BMP3, SLC13A4, PAK5, CRB2, KCNQ2, RPRM, BCO1, FABP7, FRMD1, GDPD3, QRFPR, PLA2G1B, C6orf15, FGF18, PON1, NXPE4, PCSK2, HBB, HTN1, GLOD5, GSTM5, SRY, IZUMO1R, PHOX2A, CEND1, HES5, ATP13A5, NPSR1, UROC1, IFNK, ALPP, TMEM35A, RSPO4, FOXB2, BFSP2, REG1A, PSG6, DYNAP, TEX101, STXBP6, OXT, GUCA2B, PCDH8, SLC6A19, OPCML, SLURP1, VWCE, F7, SEMA3E, PPP1R1B, JAKMIP2, ATRNL1, C22orf15, FAM3D, FGF13, FAM107A, PRRG3, MYB, DKK4, HMX1, TEX35, IGSF5, KCNJ18, ADGRG2, IL24, POU2AF1, CD19, CALN1, ROPN1B, BPIFB1, NR0B1, RHBDL3, TRIML2, UPB1, SOFU1, ZFR2, CTRB1, NPHS1, RNF150, MYO1H, CFAP46, GPR45, IL25, SERTM1, SYNPR, CLCNKA, KRT20, ABCD2, TSPY3, F11, LCE2A, CFAP107, KRT24, SLC9A2, TNMD, TULP1, PCARE, PSG1, KLRG2, TMEM132C, ELAVL3, ALPI, C20orf203, PDCL2, OR1N2, SMIM32, ANKRD63, KRTAP5-4, KIF25, BEX1, LYZ, RSPO2, CNFN, COLEC11, GAL3ST2, MAEL, HEPACAM, MMP10, C1orf87, KRTAP13-2, CRCT1, ALOX12, MS4A1, PASD1, INSL6, B3GALT5, MUC5B, UGT1A8, NTSR2, LDLRAD1, JAML, P2RX3, ACOT12, TMEFF2, COLGALT2, SCML4, PROM1, NOBOX, PLAC9, SLC32A1, CIBAR2, FOLR3, SLC9A4, ACER1, STAP1, DBX1, C6orf118, AMH, NTRK3, MUC17, USH2A, CIMIP1, LCE3A, KRT36, GAD2, ELF5, KRT3, TIMD4, PRR30, AMER3, SYCP2, GPT, WNT7A, ASCL1, CSN3, FGF3, GNG8, AZGP1, NPY1R, SFTPC, XKR7, TEKT4, NKAIN3, CLUL1, SPIB, INHBA, XAGE3, GZMK, DEFA6, IGLL5, GDAP1L1, CYP3A4, KLHDC8A, CD79A, MS4A12, CFAP92, PRG4, MASP1, TRPM3, CUX2, NEU4, C8orf74, LY6G6F, VSIG8, CST9L, DRC7, NPPB, CLDN3, KRT72, CLEC3B, ABCA8, ADAMTS19, CA7, NRTN, SBK1, TEDDM1, B3GALT2, FABP4, PDZD4, DIPK1C, LCE1D, CARMIL3, APELA, TSPYL6, CPNE6, TMEM212, TSHR, SULT1C3, HTR3B, SLITRK1, POU3F3, C11orf16, XKR4, NUGGC, RNF186, MORN5, CCDC83, DKK1, FRG2C, MMP27, NKX2-6, DPYSL5, PLA2G2A, KCNH5, ALLC, TUBB2B, ARNT2, CEP126, SCGB3A1, FRMD5, PDYN, INSM1, PDZRN4, LCE6A, KCNH6, ZNF853, SPDEF, SPRR2F, MUC15, CLDN19, FGF8, IL6, KRTAP3-1, KCTD4, DHRS2, AKR1C8, MT3, C20orf204, SRARP, RHOXF1, ADAM29, LILRA4, ARSF, CXCL3, CYP1A1, SPINK5, NRXN1, ZNF98, GALNT17, IL1A, TUBA3E, KRT38, CAPN6, SLC16A11, VCAM1, TREX2, SYCE1, TAFA1, PRB3, PPP4R4, TMEM200C, CYP4A22, DCAF12L2, CRIPTO, EFCAB8, TSGA10IP, SCGB2A1, TSPAN19, MZB1, DERL3, CXCL2, PRODH2, DEFB4B, PTGDS, AADACL2, GDA, SUSD4, ERICH3, SMCP, C8G, MATN4, CXCR5, KCNJ9, FGF14, NRG3, CACNG2, MUCL1, GRK7, C1orf167, MIOX, MC5R, ERVFRD-1, NPW, KHDC3L, TRH, SLC6A17, ITPRID1, MYO3A, ITIH1, WIF1, NRSN1, GHRH, CD40LG, SLC26A5, NOTUM, ADCY5, HORMAD2, SORCS3, PRH2, PIWIL1, SPMIP6, BEND5, TGM6, FTCD, ACKR1, PABPN1L, BPIFB2, SLC30A10, PTGER1, F3, IZUMO2, SGCZ, KCNJ10, DDX25, DDC, TFAP2B, RBP4, SVOP, LTF, PLG, DNMT3L, PKHD1L1, TACR1, MYOC, LRRC38, INSL4, DMRTB1, CRYGD, CIDEA, CYP4F12, SYT16, SLC13A2, ADGRG7, MPPED1, SLC22A6, EPPIN, FRG2B, OBP2B, SFTPB, PLA2G2D, PAGE1, FCER2, C14orf180, CACNA1D, PAH, RPL10L, REDIC1, PAX1, ADH1A, GDPD4, KCNA3, HMSD, SEZ6, BTLA, MMP8, IMPG2, SPNS3, FAM9B, CFAP91, SCN9A, KRTAP3-2, GREP1, UGT2B7, CES3, CHDH, CPXM2, COCH, SPATA21, SIK1, SBSPON, LCE1E, LY6G6D, SLC22A31, STOML3, CHST5, KRT85, DAB1, NEXMIF, SEZ6L, PADI6, KRTAP2-3, PTCHD1, PLPPR3, OTOP2, NOG, CR2, ADAD1, ZMAT4, RTP5, FOXJ1, HAO1, RPTN, OLIG1, PHYHIPL, CAPN9, THSD7B, DEFA5, GAS2, TBATA, HMCN2, LIM2, CCDC177, P2RX2, CRYBB3, FXYD2, TYRP1, MUC2, C6orf58, SAP25, CACNG5, FEZF1, DPP10, TLL1, DRGX, CELF4, SERPINB12, NDST4, TMEM235, PRB2, DAPL1, LRRC26, IL5RA, PRELP, GPLD1, SMR3B, GPHB5, ZNF541, RGR, CALY, CYP2A7, IRX6, ALOX12B, LUZP4, C4orf50, CA4, PRR4, SRPX, MYH8, CAPZA3, SCGB1D2, DLEC1, RXFP1, MAGEA8, C13orf42, RTP1, SPACA3, CMTM5, SPEF1, ZG16B, PLA2G3, CXCL5, LIN28A, H1-7, CRHBP, WSCD2, NMUR2, GALP, MAGEC3, GPR149, ATP13A4, ZNF831, PYDC1, NKX2-3, GRM1, OMD, ODAD3, TFF3, FAM216B, ODAM, GCGR, KCNA4, PROK2, MUC13, STAC2, KLK2, SVIP, ART4, TNFRSF17, TMEM151B, MESP1, EZHIP, FOXR2, PRB1, SIGLEC11, CRX, GPR12, ASCL4, CXCL8, FEZF2, OTOP3, LCN15, SLC25A48, PAGE5, IL1B, APCDD1L, EVPLL, GSTA1, CCDC78, CYP4F22, PRTN3, OTOR, BPIFB6, STATH, KRT84, JCHAIN, TCEAL5, PLA2G4B, KRT77, KPRP, CLDN20, CYP26A1, CD79B, SNTN, MSMB, GPC3, CACNB4, AREG, TOX3, IL20, RTL1, RNF17, SLC17A8, COL26A1, LAX1, TYR, PLAAT5, TFAP2D, GP2, CEACAM16, FAM153A, SIM1, PRND, HCN4, CHRNB2, SPANXD, CD8B2, CYP4F8, HAO2, ROBO2, RORB, KRT81, KRTAP19-1, TBX5, LCNL1, LY6G6C, TMEM271, ZMYND10, SFRP5, NKX6-3, P3H2, KRTAP9-4, COL6A5, HMX2, ARHGDIG, L1CAM, AQP5, SERPINI1, ABCC8, DNAI1, TESC, GALNTL5, ONECUT3, LHFPL3, CFAP300, TRPV5, NR1H4, HSF5, CNTN6, CHRM1, DPYS, VPREB3, AFF3, ODAPH, ZBBX, AKR1C4, KLK3, OR52N4, MTNR1A, CLDN17, TTPA, NPPC, MRGPRX1, FGF17, TFPI2, SLC2A2, GPC5, CPSF4L, TRIM50, HTR3A, ENHO, NT5E, SLCO4C1, LCE1A, SPATA31D3, KRT37, VSX2, FGF10, KLK15, WDR49, OCA2, KIR3DL3, CTAG2, MYO7B, ACTL6B, BIRC2, EPHB6, MORC1, TRIM67, LRRC3B, SCGN, ITGA3, GLB1L2, PRAC2, UGT1A9, REN, NOS2, KLHL4, GABRG1, CD27, PPP1R14D, FAM25A, AIRE, LRRTM1, LAMC2, NPHS2, SYNE4, OGN, LRRC55, ZNF474, KASH5, C1orf146, SERPINE1, ADGB, PTPRT, IFITM5, ASIC5, PSG9, CYSRT1, SFTPA1, SLC22A9, EMID1, ANKRD34B, DCD, GBX1, CDSN, MT4, SPINK9, OR7A5, PRAMEF12, CCL25, CRABP1, METTL24, CCER2, GALNT16, CELF3, FAM221B, SOX2, LGALS4, ARMC3, TRIM49B, SHISA8, TTR, PRSS33, MOGAT3, CGB2, HCN1, FAT3, DMRT3, PLOD2, DEFB124, NOL4, PLEKHD1, DSG4, ADRA2B, EVA1A, GPRC5D, TSPY10, C1QL2, UPK3A, LCN12, TAT, SLC22A1, PLGLB1, CTTNBP2, CRHR1, MORN3, CEACAM7, LY9, LCE1B, ACTL8, AR, ATG9B, AQP2, SOX8, MOS, NLGN1, KRT2, UGT3A1, IL17REL, CD200, NPY5R, SLC7A3, C1QTNF4, KCNA1, CFAP276, TUNAR, CCDC166, SP7, MAP7D2, ENPP6, LONRF2, C19orf67, EGFR, BCL2, ADRA2A, PGLYRP2, OPRK1, ITGA5, HCAR1, DNAI2, TMSB15A, TGFBI, CFAP73, GSG1L, RASGRF1, LGALS12, CALML5, CMA1, ELAPOR1, KLK12, SERPINI2, CGB3, TCF23, ITLN2, SFTPA2, COL19A1, NR0B2, APOA2, RIIAD1, FETUB, PGC, TNFRSF13B, ADGRA1, PRSS41, AMBN, FCRL2, HAPLN2, ABCA3, CDH7, KCNA2, NSG2, KLHL14, CAMKV, CDC20B, AMER2, RGS13, PENK, CSF3, ALDOB, GDF7, IGDCC3, LAMB3, NCAN, CPLX2, DEFB4A, FXYD6, GDF10, ODF4, LRRC31, HS3ST5, DPEP3, UGT2A3, OR7C1, MKX, CALHM1, KCNH8, MMP3, SVOPL, GRIA4, PCP4
